Source: Rummagene, which extracts columns of genes from supplementary tables. Genes are given as human symbols even where the study used another organism, and not in the table's order.

Genes (5): HK2, LDHA, PFKFB3, PKM, SLC2A1
Column: main.nxml-Table_3-Enzyme

Paper: PMC11762942
